Paper: PMC12623990
Source: Rummagene, which extracts columns of genes from supplementary tables. Genes are given as human symbols even where the study used another organism, and not in the table's order.

Column: 41598_2025_Article_24139.nxml-Table_3-Gene_symbol
Genes (8): AKT1, BDNF, FGF2, IGF1, INS, NFKB1, NGF, TP53

Column: 41598_2025_24139_MOESM1_ESM.docx-0-Target_Name
Genes (21): ADRA1A, ADRA1B, CHRM1, CHRM2, CHRM3, CHRM4, DRD1, DRD2, DRD3, DRD4, DRD5, HRH1, HTR1A, HTR1B, HTR1D, HTR1E, HTR1F, HTR2A, HTR2C, HTR3A, HTR6
